Paper: PMC6646089
Source: Rummagene, which extracts columns of genes from supplementary tables. Genes are given as human symbols even where the study used another organism, and not in the table's order.

Column: v1.xml-Table_3-Name
Genes (21): ITGB5, ZNF331, C12orf57, ZDBF2, SNU13, NAP1L5, CTSZ, RELT, YIF1A, PEG10, SNRPN, RMI2, PCID2, NAA60, FAM50B, ZNF597, KIAA0513, NDUFAF3, L3MBTL1, MCTS2, FAM90A1
